Paper: PMC8184208
Gene lists read by software from the paper's tables and supplementary files (Rummagene). Names were converted to human gene symbols, whatever the organism studied; row order is not kept.

Column: elife-65715-supp1.xlsx-DMS-Unnamed_8
Caption: 0.05, of which 57 reached statistical significance (FDR < 0.05) in the cross-validation set (**Supplementary file 1**)  List of replicated differentially methylated sites with FDR < 0.05
Genes (38): ARHGEF10 BMPR1B COL25A1 FBLIM1 FGF3 FLRT2 GLRA1 HS6ST3 INTU KCNK5 LRATD1 MEIS1 MTARC2 MTFMT NFYB NKX6-2 NR2E1 NXPH2 OGDHL OTX1 OXTR PANK4 PENK PHF21B PTF1A PTGS2 SALL1 SCG3 SIX3 SPATA18 TAC1 TAL1 TMEM178A TNK1 VAX2 ZIC1 ZIK1 ZSCAN1

Column: elife-65715-supp6.xlsx-blood-bone_correlation-Gene_Name
Caption: the highly correlated sites between blood and bone (r2 > 0.74; FDR < 0.05); **Supplementary file 6**  List of CpG, reported as correlated between bone and blood in Ebrahimi et al. (PMID: 32692944), mapping to the same genes as our significant DMS and DMR in Pagets disease
Genes (13): ARHGEF10 CACNA1B CCND1 EBF3 HS6ST3 LBX1 LTB NKX6-2 PENK SDCCAG8 SKIC2 SPATA18 ZIC1

Column: elife-65715-supp7.xlsx-eQTM-Gene
Caption: eight of the Best subset sites were associated with the expression of nearby genes (**Supplementary file 7**)  List of expression quantitative trait-methylation (eQTM) sites from the Pooled sites.Highlighted in bold are the 8CpGs belonging to the best subset of sites (a subset of sites best explanatory of PDB)
Genes (54): ANK3 ARHGEF10 ARMH1 ARRDC5 ASPSCR1 AXIN1 CD52 CD93 CLEC11A CPT1A CTDP1 DNMBP EIF4E3 EXD3 FAAP20 GEMIN4 GRB10 HLA-C HLA-DOA HLA-DPB1 HNRNPUL1 LTBP4 LY6G5C MATK MRPS6 NIN NR2F6 PBX1 PEX6 PPP1R13L PRRC2A PRRT1 PSMB9 PTCH1 RFC4 SCNN1D SPATA13 SPON2 STX4 TCF19 TGIF1 TIGIT TMBIM1 TNF TNFRSF10B TNFRSF18 TOR4A WDR86 ZNF154 ZNF418 ZNF502 ZNF528 ZNF827 ZNF880

Column: elife-65715-supp3.xlsx-DMR_gene_bodies-gene_info
Caption: of a total of 947 differentially methylated genes initially identified in the discovery set (**Supplementary file 3**)  List of replicated DMR at gene bodies with FDR < 0.05
Genes (246): AAK1 ACOT7 ADAMTS10 ADAMTS9 ADI1 ADRA2A AFF1 AGPAT4 AKT3 ALDH1A3 ALKAL2 ANKFY1 ANKS1B ARHGEF7 ARL3 ARSG ASB7 ASPH ASPSCR1 ATP9A BAALC BCL11A BCL11B BCL9L BRD1 C1orf159 C21orf58 C6orf136 CACNA1A CACNA1B CACNA2D3 CARD11 CBS CCHCR1 CCNF CCR4 CD200R1 CDH11 CEP57L1 CEP72 CEPT1 CGREF1 CHMP1B CHST11 CLASP1 CLEC16A CLMN CLSTN1 CNOT1 CNTNAP2 COLEC11 COTL1 CPT1A CSMD2 CTDSPL CTNND2 D2HGDH DCLK1 DNAH10 DNM3 DNMT3A DOCK2 DPF3 DPP10 DXO DYM DYNC2I1 EBF2 EGFL8 EIF4E1B EIF4G1 EIF5 ELOVL6 ENOX1 ERBB2 ERBB4 ERG ESR1 ESRRG ETV6 EVA1A EXD3 EXOC2 EXOC4 FLT4 FZD3 GDF6 GEM GFRA1 GNAO1 GOLT1B GPAM GPANK1 GPHN GREB1 GRID1 GRIN1 GRTP1 GTF2H4 HIPK2 HIVEP1 HOXB6 HRH2 HSPA13 HSPG2 HTT IKZF1 INPP5F INSIG1 ITGAE ITPR3 KBTBD7 KCNH4 KCNK13 KIF13B KIF5C L3MBTL3 LDAF1 LINGO2 LMX1A LRBA LTB MAPT MAST1 MERTK METRNL METTL22 MFHAS1 MKX MTARC2 MTMR6 MTMR7 MUC5B MYO10 MYO9B NAV1 NBEA NEGR1 NELFE NELL1 NR5A2 NR6A1 NRG1 NRXN2 NRXN3 NTNG1 NUMA1 ORMDL1 PANX1 PAQR8 PARD3B PBX1 PCDHA13 PCDHAC1 PDGFD PDSS2 PEX14 PGD PITX1 PMEPA1 PNKD POU3F2 PPM1J PPP1R42 PRDM2 PRDM6 PRG3 PRKCH PRR4 PSMA1 PSMB9 PTGFRN PWWP2B RAI14 RAP1GAP2 RBM47 RBPMS RECQL5 RGS20 RPL4 RTKN RUNX2 SATB2 SBF1 SCRN2 SDCCAG8 SDF4 SERGEF SFMBT2 SGMS1 SHISA9 SHROOM3 SIPA1 SIX3 SLIT2 SNED1 SOX5 SPATA13 SPG7 SPIDR SPTBN4 SRGAP1 SRRM3 SSH1 ST18 STAMBP STK24 STRN SUCO SYNJ2 SYTL2 TAC1 TAL1 TBC1D14 TCF19 TESC THBS2 TJP1 TMCC1 TMEM131L TMEM181 TMEM201 TMEM204 TOP1MT TRIL TRIP10 TTYH3 TUBB UBE2I UBE3C UHRF1 UST VSTM2A VWA3B WHR1 WIPI2 WLS WRN XKR4 ZCCHC14 ZFR2 ZIC4 ZNF177 ZNF512 ZNF667 ZNF670

Column: elife-65715.nxml--Unnamed_9
Caption: the discovery and cross-validation, and these were located near LTB, SKIV2L, EBF3, and CCND1 (**Table 3**)  Differentially methylated regions (DMR) in Paget’s disease of boneLTBSKIV2L;RDBPEBF3CCND1SDCCAG8CACNA1BRBPMSHSPA13PARD3BBRD1
Genes (12): ARHGEF10 HS6ST3 LBX1 MAF MTARC2 NFYB NKX6-2 PENK SPATA18 TAL1 TNK1 ZIC1

Column: elife-65715.nxml--Gene
Genes (9): BRD1 CACNA1B CCND1 EBF3 HSPA13 LTB PARD3B RBPMS SDCCAG8

Column: elife-65715-supp5.xlsx-Best_subset_sites-Gene_Name
Caption: the identification of 95 sites (which we also refer to as ‘Best subset’ sites; **Supplementary file 5**)  List of Best subset sites from Glmnet analysis
Genes (67): ABCG5 ANKRD11 ARHGEF7 ARSG BRD2 CACNA1C CAMK2N1 CD81 CD93 CIDEA COL6A3 CPT1A CSMD2 CTDP1 CTSB DDX17 DFFB DNAH10 DVL1 EBF2 EFCAB3 ENOX1 EXD3 FBLN7 GALNT18 GEM GREB1 IKBIP KCNT1 KDM2A KRAS LRIG1 MAP4K4 MCM6 MUC5B MYO9B NRG1 NRXN3 ONECUT3 OR52N1 OR9Q1 OTUD3 PAQR8 PCDHB9 PLCXD3 PLSCR1 POLR1A PRR4 PTAFR RAP1GAP2 RBM5 RBPMS RCCD1 RGS6 SATB2 SLC6A3 SOHLH1 SRI TMEM201 TUBA1A UBTF UQCRC2 WDTC1 WHR1 YTHDC1 ZNF397 ZNF502

Column: elife-65715-supp4.xlsx-DMR_promoters-promoter_info
Caption: disease was equally observed in the discovery and cross-validation set for 27 promoters DMR (**Supplementary file 4**)  List of replicated DMR at promoters with FDR < 0.05
Genes (27): AADAT ALDH3A2 APC BDNF BOLA3 BRD2 C1S CALML4 CAPN5 CDKN1C CLEC14A COMMD10 CRTAC1 DAOA GATA3 GEMIN4 LCMT1 P2RY6 POU4F3 PROCR RASSF1 RPL26L1 SMAD2 SORCS3 TGIF1 UBTF ZNF613

Column: elife-65715-supp2.xlsx-DMR_islands-Annotations
Caption: set, of which 111 replicated at the same significance level in the cross-validation set (**Supplementary file 2**)  List of replicated DMR at islands with FDR < 0.05
Genes (84): AFAP1 ALDH1A3 APBA2 BAG6 BCL2L2 C1QTNF4 CACNA1A CACNB4 CBX8 CCND1 CDKL3 CDKN1C CFAP299 CNTN1 COMMD10 COPS3 CORO1C CPXM1 DAXX DCC DFFA DNM3 DUSP3 EBF3 EFNA5 ESR1 FLI1 FOXA2 FOXC1 FOXE1 GAD1 GATA2 H3C6 HIVEP1 HLA-E HSPA13 IL10RB INAVA IRX2 KBTBD7 KCNQ1 KIFC1 LMX1A LTB MAD1L1 MAF MKX MTCL3 MTFMT MYO1F NAPG NELL1 NFIA NKX6-2 OTX1 PDE4D PDE4DIP PLBD1 PLCXD3 PRKCZ PWWP2B PXN QTGAL RNF34 SCRN2 SLC31A2 SMAD2 SMG8 SRRM4 TAL1 TAPBP TESC TGIF1 TNRC18 TRPC3 UBE2E1 UGP2 UNCX VAX2 ZIC1 ZIC4 ZNF177 ZNF398 ZNF608
